Gene lists read by software from the paper's tables and supplementary files (Rummagene). Names were converted to human gene symbols, whatever the organism studied; row order is not kept.

Genes (7): C2, C3, C4A, C5, C6, C7, C9
Column: cww129.nxml--Literature; GLYCO_2016_00125R1_textandtables_markedup.docx-1-2
Caption: electrophoresis (CE) (Figure 5), CE–mass spectrometry (MS) (Supplementary Table I) or NMR spectroscopy (Table **II**)  NMR chemical shifts δ (ppm) for the pyranose rings of T. forsythia NulO biosynthesis intermediates analyzed in this study1.60C3C4C5C6C7C8C95.45C25.50α/βC1

Paper: PMC5378307
